Paper: PMC9861932
Gene lists read by software from the paper's tables and supplementary files (Rummagene). Names were converted to human gene symbols, whatever the organism studied; row order is not kept.

Column: toxins-15-00031.nxml--Unnamed_0
Caption: the plasma compartment, and the four individual pressures normalized by DP’ are given in **Table 4**  Relative Volume of Fluid Restitution, Total Driving Pressure and Four PressuresHD1HD2HD3HD4HD5HD6AVG ± SDS3
Genes (5): HDAC2, HDAC3, HDAC4, HDAC5, HDAC6
